Paper: PMC10313375
Gene lists read by software from the paper's tables and supplementary files (Rummagene). Names were converted to human gene symbols, whatever the organism studied; row order is not kept.

Column: jci-133-162530-s117.xlsx-S3_Annotated_DARs-Unnamed_14
Caption: Supplemental table 2
Genes (439): SCN2A TTC39B TENT5C OSBPL11 CHD7 RARB TBX21 PPARD CFAP54 MRPL1 CMC1 MYO1B CXXC5 CLN5 GPR141 CCDC6 SGK1 E2F3 EHF RASAL3 SLC9A8 UBE2V1 PPP2R2B EPHB3 SCRIB CASP8 EPS15L1 PCNA ZNF692 RAB3GAP1 IFI16 MPRIP VOPP1 CCR9 TNFSF8 CDYL ZNF764 CCL18 CDC7 RASSF5 CXCR4 LPCAT1 VSIR IQGAP2 TMEM131L ITM2C ITGAE MAP3K7 CFLAR ELK3 C1orf141 AHNAK WNT11 KLRD1 GPR15LG CD300A RORA CTIF PRKCH CTSC CMKLR1 STT3B ST8SIA6 FOSL2 CYRIA ARFGAP3 CCL5 PRF1 QKI PPP3CC MATK DCPS FASLG ABHD12 SLC4A1AP ZFAT GFOD1 LY6E RAD51B SLC38A1 VPS13D PPP1R16B GIMAP4 MAPK13 TENM1 NCR2 NEB RSU1 ARIH2 GK5 GFRA2 SP4 SMARCD2 ARHGAP26 NFIX LDLRAP1 PTH ACSL6 AMN1 C2CD5 ARRDC3 CLIC5 CRTAM UTRN TPRG1 IFNG SUCNR1 ESD DHX35 INSR IFNGR2 EML6 MLANA DUSP2 SORL1 ARHGEF28 NAV2 SIAH1 CNN2 AGPAT4 RRP12 PPP4R2 ITM2A A1BG ASMT SPMIP3 KIR2DS4 SIPA1L2 GPATCH8 COLQ IL12RB2 NFILZ PCSK5 PPCDC OPHN1 USP25 BMP3 JAK1 ACKR3 MAP3K20 SARS2 SBSPON ANGPTL6 ARK2C TPRG1L HAVCR1 DNAJC8 RBFOX2 EGR2 TBXAS1 ING1 ARHGAP15 HDAC9 SH2D1A CD207 ANXA6 SREBF2 ZNF831 DRD3 HIRA TXK DGKQ ATP8A1 RSPH14 DNAH1 JARID2 DLG5 SRGN CCDC80 AEBP2 PRKCQ ZBP1 SLCO3A1 CHST12 LITAF MAN2A1 FUT8 CHODL ANKRA2 ZAP70 PEX14 GATAD2A PTPRJ ARID1B ACBD5 ZNF644 MSI2 CBLB PPP1R2C WWOX FOXJ2 EFNA5 RABGEF1 VWA8 PDCD4 LYST ATXN7L1 CCDC192 MTSS1 HIVEP2 ACBD4 CD2BP2 BPGM MAPRE2 LDB2 STIM2 TNIP1 ICE1 NCOA1 GSAP WSB1 OSBPL8 APOBEC3H P2RY14 MRPS27 STRBP ITGB1 ERMP1 TSPAN17 MPP7 CISD3 NAB1 STK39 UBIAD1 CLCN4 C1QTNF3 PHACTR1 CFP NENF ZNF250 GSTO2 POFUT2 GNPDA1 ELMO1 GNG2 CIMIP2B ANXA5 COQ2 DNAH17 IL33R ZNF668 TNFSF14 RBM20 ATP9A FGFBP2 ITGAX CSNK1G3 SASH3 SPTAN1 NEBL SAMD3 TBC1D1 XRCC1 PLEK RAP1GAP2 CLP1 DMRT1 REXO1 DOK6 SPACA1 PDGFD NOD2 REL NR5A2 GIMAP8 ATG14 DYNLL1 BUB1 LUZP4 SLC35E2B ZEB2 CD47 ZSWIM4 KLHDC7B VAPB GMPR PRMT7 ATP6V1G3 NEK7 TEX13D PLCB1 MCTP2 XCL2 EXOSC10 NRN1 MNS1 GLI3 NDUFAF3 FAM3C SFMBT2 MTPN HELZ AP1S3 CFAP77 GATA3 CST7 MARF1 SLC6A6 PEAK1 KRT74 TMEM171 FBXW11 IL10RA HMBOX1 ARMC8 PPIE ARHGAP25 ADAM7 XPO6 FRMD4B GIMAP2 CERS6 FSIP1 SLAMF7 CHI3L2 GPR148 FAM120B CBX7 N4BP1 DISP2 SLC25A24 CD6 GALNT10 CALHM3 FAM117A AUTS2 AKAP7 RINL KDM2B CYSLTR2 RABAC1 PLCL2 RAB1B SCIMP TPK1 DOCK5 NUMBL GZMM IL17A HVCN1 ADAT2 STXBP3 PIK3R1 SLC1A2 SLC38A11 NPC1 ITGB6 IL2RB LPAR6 JAKMIP1 PLXNC1 COX5B TNFRSF1B LRRC47 MSH3 CPQ PYHIN1 PSMA6 PRR5L SPRY2 PRKCD MAPK1 ITGA1 DMRTB1 SGCD PREX1 IL17RA BAALC PET117 ADRB2 ITGA4 SLC15A4 CD2 AK5 DNAJC17 STARD4 HINT1 B3GNT7 LIM2 CBR4 ABHD2 CD226 CPD GASK1A RAB7A BRF1 PTPRC TRERF1 DENND10 PIK3CB FRY RUNX1 PTGDR TANC1 MIA2 VIT PNPLA6 FYN PTPRE MTMR12 SLC35D4 CDH2 MYRFL HECTD1 NCALD S1PR5 DDI1 FGD3 ARHGEF3 TGFBR1 KSR1 HMGXB3 LZTS1 SPIDR TNFSF9 TXNRD3 SIPA1 POFUT4 CELSR1 SPPL3 SULT1E1 ANKRD46 STK17A ME3 OSTF1 MAP2K2 RASGEF1A SPPL2A LMX1B NSMCE2 CCSER2 HPCAL1 MBNL1 KIAA1671 KIFC3 SMU1 LTBP2 CCNJL AKAP13

Column: jci-133-162530-s117.xlsx-S3_Annotated_DARs-Unnamed_15
Caption: Supplemental table 2
Genes (440): VAPB DCPS RASAL3 RABAC1 NEK7 CD47 GMPR RAB3GAP1 SLC38A11 PET117 NCR2 TANC1 CFAP54 DNAJC17 TGFBR1 CMC1 RAP1GAP2 KSR1 MARF1 ESD MATK MAPRE2 PIK3CB ATP6V1G3 MTPN SCIMP VOPP1 CCDC6 SORL1 TMEM131L STRBP REL PPARD GFOD1 AHNAK ZNF668 CPD DLG5 STIM2 CISD3 SREBF2 NEBL CXXC5 APOBEC3H HELZ CIMIP2B GNPDA1 EXOSC10 C1QTNF3 SPTAN1 SH2D1A TSPAN17 ZNF250 LITAF RAB1B SIPA1L2 CCDC192 IL17A FAM120B ATP8A1 MNS1 ARMC8 B3GNT7 TMEM171 AKAP7 AUTS2 ITM2A PLCL2 MTMR12 PLCB1 RASSF5 TPRG1L ABHD12 SLC6A6 RSPH14 EML6 P2RY14 ELK3 GK5 CCL18 MLANA KIAA1671 CFLAR SGK1 OSBPL8 PRF1 COX5B SFMBT2 ITGB6 DUSP2 QKI STARD4 NRN1 OSTF1 ADRB2 GLI3 PTPRJ TXK ZNF831 KRT74 NFILZ VSIR RBFOX2 CLIC5 JARID2 DGKQ CCSER2 FSIP1 SCN2A RRP12 TNIP1 POFUT2 HINT1 STK17A DNAJC8 EGR2 SPMIP3 ANGPTL6 PDCD4 CHI3L2 ARHGAP15 AMN1 WNT11 WWOX ABHD2 ITGA1 XCL2 ERMP1 ITGA4 MAN2A1 EHF ARHGAP25 MAP3K20 ME3 CASP8 GNG2 SIAH1 GPR141 INSR CCDC80 CDYL ARHGAP26 RBM20 BMP3 VWA8 TENM1 OSBPL11 ANKRD46 SLC15A4 SLC38A1 PDGFD ANXA5 TXNRD3 KIR2DS4 DYNLL1 CHODL STK39 NAB1 CST7 SBSPON IFNG LDLRAP1 RAB7A TNFSF8 PSMA6 HAVCR1 PEAK1 PTH GATA3 ZAP70 DHX35 AK5 SPPL3 SPPL2A XPO6 DENND10 MYO1B SLC4A1AP GASK1A ZFAT CLN5 DMRTB1 DNAH17 PPP1R2C PRR5L ARRDC3 MAPK13 CFAP77 COLQ HECTD1 JAKMIP1 RINL UTRN FRMD4B SCRIB CNN2 TPK1 CLP1 FAM3C ACSL6 SPACA1 ARIH2 TTC39B ARFGAP3 CCL5 FGFBP2 ELMO1 ARK2C GPR15LG SP4 SLC9A8 IFNGR2 LOC112267881 NPC1 AKAP13 NEB N4BP1 MRPS27 WSB1 GATAD2A CD2BP2 MCTP2 CALHM3 OPHN1 ITGAX IFI16 CHD7 IL2RB ITGAE LYST ADAT2 CSNK1G3 PPP2R2B BPGM NDUFAF3 STXBP3 PHACTR1 EFNA5 SLC35E2B KDM2B FASLG DISP2 MRPL1 TRERF1 ST8SIA6 LTBP2 CMKLR1 DOK6 DOCK5 EPS15L1 MAP3K7 MAP2K2 HDAC9 USP25 CDC7 GPR148 S1PR5 A1BG ARHGEF3 ICE1 GSAP KLHDC7B PPP1R16B SLAMF7 BRF1 PEX14 EPHB3 FYN RORA GSTO2 JAK1 PRKCH TENT5C LUZP4 FAM117A TBX21 ANXA6 MYRFL MTSS1 CCNJL CD6 IL10RA PIK3R1 RARB PYHIN1 ZNF692 PLEK CDH2 PCSK5 HMBOX1 ITGB1 STT3B SMU1 UBE2V1 SPIDR CD226 PRMT7 SPRY2 UBIAD1 RSU1 MAPK1 GIMAP8 PNPLA6 SULT1E1 FRY SARS2 FOSL2 SGCD IL33R SLCO3A1 FGD3 PRKCQ IQGAP2 PPCDC GFRA2 FBXW11 MSH3 ARID1B ATG14 PREX1 LZTS1 SMARCD2 BUB1 DNAH1 CTIF MPP7 ZBP1 COQ2 GALNT10 GIMAP4 DRD3 IL12RB2 KIFC3 GZMM ANKRA2 TBC1D1 PTGDR TNFSF14 POFUT4 SLC25A24 ZEB2 GPATCH8 PTPRC SLC35D4 E2F3 ZNF764 TPRG1 ASMT CBR4 XRCC1 LDB2 AEBP2 ATXN7L1 MSI2 HMGXB3 MPRIP LRRC47 CTSC CD300A CYRIA TNFSF9 ACKR3 RAD51B AP1S3 NR5A2 VPS13D PTPRE NAV2 CELSR1 DMRT1 CLCN4 LPCAT1 CFP RUNX1 NCOA1 IL17RA C2CD5 LIM2 CD2 ZSWIM4 SAMD3 CBLB ATP9A CD207 TEX13D SASH3 NENF FOXJ2 SLC1A2 LPAR6 BAALC PPP4R2 RASGEF1A ACBD5 NUMBL HVCN1 PRKCD NOD2 NCALD RABGEF1 DDI1 GIMAP2 HPCAL1 KLRD1 SRGN FUT8 REXO1 NFIX C1orf141 HIVEP2 CERS6 TNFRSF1B SIPA1 LY6E SUCNR1 ADAM7 CCR9 ARHGEF28 CBX7 ITM2C CXCR4 CYSLTR2 ZNF644 PLXNC1 CHST12 TBXAS1 PPP3CC CRTAM NSMCE2 PCNA CPQ ACBD4 VIT MBNL1 AGPAT4 PPIE ING1 MIA2 HIRA LMX1B

Column: jci-133-162530-s116.xlsx-S1A_invivo_KOvsControl-Table_S1A_Differentially_Expressed_Genes_of_KO_vs_clusters_in_vivo
Caption: Supplemental table 1
Genes (333): PLEKHG3 AGK PLAAT4 JUNB HSPA8 CHST2 PSMB2 IVNS1ABP TNFRSF4 CLIC1 IL12RB2 GBP2 SLA GZMB H4C6 ITGB2 SNRPB PPIB H2AC16 CYRIB GK5 CCL5 CLIC3 RPS21 CKLF CFLAR LPAR6 MT-ND2 CMC1 PDLIM1 MYDGF CDK2AP2 ITGB7 RAB24 HSPA1A KLRD1 CX3CR1 PIK3CD SPOCK2 ATP5MC3 IGFBP7 PIM1 LTB DENND2D PLP2 JUN NR4A2 RIPOR2 EWSR1 GZMH TSC22D3 MMP23B PRSS23 GMIP PLEK TFDP2 SRGN FGR EIF4G3 ADGRG1 GSN MT-ND4 TMEM65 STK17B SEPTIN9 SSBP3 CTBP2 RGS10 POFUT4 SERPINB9 ANXA6 LY6E GSTP1 PECAM1 FKBP1A APMAP IER5L SH2D1A S1PR4 MKI67 NUCB2 NEIL1 IL10RA FUT7 APOBEC3H STMN1 KLRK1 CISH STARD3NL HMGN2 PRKCB HLA-DPA1 SPON2 ORAI1 AUTS2 BCL9L ARHGEF2 NEDD9 TUBA1A GLRX ARPC5L IDH2 G6PD IL2RB PSME2 TMEM123 PSMB8 RASGRP2 GNG2 YWHAQ CDC42EP3 GZMK BHLHE40 RCSD1 IFITM2 TIMP1 DENND3 SERPINB1 ANXA2 GALE NKG7 PYCARD ANXA4 ASCL2 SELPLG MIB2 EFHD2 COX8A DDIT4 SMC4 H1-10 ABHD17A CD52 ALOX5AP HLA-DPB1 TAGAP PSMB10 LYAR FHL3 RPS27 CD81 TIGIT FCRL3 RHOB EVL HMGB2 LGALS9C LGR6 FGFBP2 STK38 CD7 DSTN HLA-DQB1 BAX CD74 CTBP1 PRF1 SH2D2A SLAMF7 RPL14 TMEM63A ICAM3 DUSP1 DAB2 C1orf162 SF1 IFITM1 PTGDS HCST TXNIP EZR HNRNPA3 TNFRSF18 HSPA5 KLRC4 EVA1B TMX4 MCL1 IKZF2 RRM2 PIM2 IFI27L2 LAIR2 NDUFB2 CERCAM KLF6 HAVCR2 LGALS9B SYNGR1 HSPA1B H2AC14 H1-5 ITM2B UBALD2 RARG R3HDM4 H2AC11 RPLP1 GAPDH DUSP2 PDIA3 MKNK2 MGAT1 ADA HLA-DRB1 CD48 VIM H1-2 COTL1 DTHD1 NFATC2 CCL4L2 GZMM EPB41 CD8A CCND3 RPS28 TTC38 ENO1 RHOC CCL3 KLRF1 ITGA6 RPL21 IFI16 CD38 GCHFR PSMA4 CLTA AUP1 CMIP DNAJB1 SRSF9 S1PR1 TPT1 CD3E LGALS1 CNN2 H2AC13 PTRHD1 IFNG MYOM2 PREX1 CAPG CALHM2 RGS14 CFL1 KIR2DL4 H2AC17 TMBIM1 CDC25B TMEM35B CD160 HLA-DRA GNLY PFN1 PPM1L ST8SIA6 H3C4 PDE3B SYNE1 GBP5 IER2 FXYD5 ZEB2 HSH2D CISD3 FTL TSPAN32 TBX21 RPS29 AKR1C3 PDIA6 MLC1 TC2N EIF3G FLNA S1PR5 ENC1 PBXIP1 RPS14 ADAMTS10 CD247 SARAF CCDC28B RPL34 AGTRAP PYHIN1 HIPK2 CEP78 NCOA7 RASA3 SELL ICAM2 PPIA CD44 KLF12 H4C3 SUPT4H1 JUND CEBPD EMP3 ITGAL C1orf21 PTGER2 RPL41 LDHB CST7 DDX5 CALR TGFBR3 ARPC2 GRK6 NDFIP1 RAB29 GIMAP5 ESYT2 MZT2B PPP2R5C HSP90B1 KLF2 CXCR2 ACTB PLAC8 FOS SUN2 CCL4 LIME1 H1-3 SYTL2 HDDC2 YPEL3 CAPN12

Column: jci-133-162530-s116.xlsx-S1B_invitrodim_KOvsControl-Table_S1B_Differentially_Expressed_Genes_of_KO_vs_clusters_invitro_CD56dim
Caption: Supplemental table 1
Genes (373): CD300A RPL19 TMEM14C RPS27A BIRC6 FCMR TESC TMIGD2 MAPK1 PTPRCAP ITGAL ARPC5L XCL2 EFHD2 IGFBP7 RPL29 RPL10A RPS18 KIT LBH GZMH WSB1 DDIT4 TGFBR2 CPD ZBTB44 FGFBP2 RGS10 ITGA4 FCRL3 SACM1L RPL5 KLRC2 SIPA1 USP28 RASGRP1 TTC38 NFAT5 PTGDR ITGB2 RESF1 VIM SORL1 GBP5 PLP2 H1-4 NFKBIA CHST2 SLC20A1 DOCK5 TFDP2 RPS2 SLC38A1 TMEM123 PTPRC CMC1 E2F3 CELF2 MACF1 ETFB S100A6 RPL30 DGKD FOSL2 MEX3C AKNA PRR5L SERPINB9 BPTF GIMAP7 GZMM COMMD6 RPL21 LTB H1-2 NAA50 CEMIP2 ADRB2 IQGAP1 RPL41 ST3GAL4 NCR3 ARHGDIB ZEB2 PDE4D TGFBR3 MATK RUNX3 LSP1 TPT1 SETX DGKZ RPL36 LY6E CNOT6L IVNS1ABP FTL RPS19 TBXAS1 CXCR4 RPL13 S1PR5 PCSK7 GFOD1 ABHD2 RPS4X RPS6 IL12RB2 TIGIT YPEL1 RPL23A AKR1C3 CCL4 ACTG1 KLHL24 FCGR3A POFUT4 NME2 FYN RPLP2 HIF1A TNFRSF18 ETS1 VPS37B KLRC4 RPS15A RPSA LNPEP CBLB DUSP2 JUNB SLC5A3 RASA2 BCL11B FUS PIM2 TMSB4X RPS25 APOL6 RPS9 WIPF1 CYRIB RPS29 RPL34 S100A11 CYRIA IER5L CCL5 ADGRG1 SLC15A4 TNFRSF4 ASB2 FLNA GNLY C1orf162 MTSS1 RPS24 BCR TMSB10 LPGAT1 ATP8A1 PPP3CC S100A4 S100PBP UTRN RAPGEF1 RACK1 RPS12 PRSS23 PITPNC1 PLEK SOCS1 EMP3 RAMP1 PRKCB IGF2R PTMA RPL8 GZMB CREBBP IL2RB LTA4H LYST H1-3 ALOX5AP JAZF1 AOAH RPL22 RAB29 VAV3 HIC1 BHLHE40 RPL26 RPL36A LIMD2 RPL10 NACA PILRB RPL32 HIPK1 PTPN12 AHNAK RPL28 CYBA H1-5 RPL12 HELZ IFITM3 TBX21 PTPRE CD96 CRIP1 OTUD5 RPLP0 DYNC1H1 FGR DTHD1 METRNL SYNE2 EEF1A1 IKZF3 CEP78 ARHGAP26 RHOBTB3 HIPK2 RPL7A NR4A2 RPS7 IFITM2 SLAMF7 KLRF1 CEBPD GNPTAB TRANK1 ARAP2 RPL18 AUTS2 H2AC13 CD7 PHPT1 HMGB2 RPL35A FAU TAGLN2 ITK AKAP13 PLXND1 TNFRSF1B RBM38 HAVCR2 SPON2 IL7R SPTAN1 MT-ATP8 CCL3 S100A10 PHACTR2 PPP2R5C IL32 RPL11 ITCH LITAF RPL14 CEP350 RPL37 KMT2E SPATA13 CDK17 RPS27 RPS8 ST6GAL1 EEF1G RPL39 RNF213 PIK3AP1 RPS3A RPS15 JAML DIP2A STN1 PLEKHA2 ITGB7 DENND3 RPS21 RAB37 SYNE1 RPL38 KIR2DL3 EEF1D TRAPPC10 EOMES PYHIN1 IFI16 CX3CR1 GTF3C1 TNFAIP3 YARS1 SMG1 ARHGAP25 PTGER4 TUT7 CST7 THBS1 ABHD17A KIR3DL1 RPL3 CD52 RPS14 LPCAT1 EEF1B2 RPS5 NFATC2 NPC1 RPL35 RPL18A B4GALT1 GK5 KLRD1 ARID5B RPL9 CD3E GIMAP4 DDX17 MLLT6 KIR2DL1 RORA BTF3 PIM1 SH2D2A RPLP1 RPS28 ARL4C NR3C1 BIRC3 IFITM1 XCL1 MAP3K5 TIMP1 USP24 CCL4L2 RPS23 RPS13 RPL24 NKG7 PRF1 GNG2 LGALS1 CISH P2RY8 SH2D1A APMAP ATM MCTP2 RPS3 BACC1 RNF19A RPS27L SLA DENND2D KLRB1 ADGRE5 KIR2DL4 SAMD3 CCDC88C C1orf21 SH3BGRL3 RASSF4 PTPRJ PRKCH RNF115 F2R NCR1 KMT2C

Column: jci-133-162530-s116.xlsx-S1C_invitrobright_KOvsControl-Table_S1C_Differentially_Expressed_Genes_of_KO_vs_clusters_invitro_CD56bright
Caption: Supplemental table 1
Genes (454): H2AX CYRIB GZMM CD7 RPS27L C12orf75 CCDC85B SELL PBXIP1 PRKCH CCL4 PRAM1 LITAF TLE5 MPC1 TPM4 DEK HSP90AA1 TMEM167A TYMS CSNK1G3 CIDEB LST1 CD2 DENND2D NEDD9 DUT ITGAL APOBEC3G PRKCB UBALD2 CST7 ARID5B BIN1 OGT JAML FAM8A1 MCM4 DUSP2 PITPNC1 OPTN UPP1 PIM2 GZMB DTHD1 SRM SPINK2 ADAM8 PYHIN1 CMC1 ETS1 LSP1 SH2D1A SAMD3 CIAO1 YARS1 CBX5 IL2RB XCL1 SLC15A4 PCSK7 UTRN IL2RG JMJD7 SYNE1 PHPT1 PIK3IP1 NR3C1 TRAPPC10 SLC38A1 TOX2 AHNAK ALYREF SSBP4 GIMAP7 ZFP36 SPOCK2 STN1 SLC16A3 RGS10 HLA-DQA1 MT-ATP8 SLBP LBH CD151 ITGB2 HMGA1 SATB1 C12orf57 ADGRE5 EGR1 MKI67 TMIGD2 TOP2A CD52 DDIT4 CISH IFITM3 UNC93B1 HMGB1 NELL2 PLXNA4 YPEL1 CXCR4 LNPEP CARD19 S100A13 NKG7 HAVCR2 ARAP2 KLF2 HSPD1 MYBL1 IL10RA CD37 SMAD3 ENPP3 CRIP1 LPCAT1 SOCS1 ZEB2 FEN1 RBM38 PRR5L STK38 RPS4Y1 PILRB JUND TXK AOAH PTPRJ VAMP2 IL2RA WNT11 PFN1 E2F3 KIR2DL4 TNFRSF18 PKM FOS TXN FEZ1 GNLY UHRF1 NASP MCM7 ITGB1 PARP8 GPR183 PLD3 TGFBR3 GZMH BST2 BIRC3 ITM2C TMEM123 CFL1 CYBA TRIB2 ARL4C SAMHD1 STK24 CD8A GYPC GNPDA1 ARPC5L GAPDH CENPF PGK1 SLA IGFLR1 GSR VPS37B S100A11 PGGHG GINS2 TSC22D3 NUSAP1 ITM2A LDB2 SOS1 PIK3R5 WASHC1 SIVA1 KLRC1 NCK2 ARID5A ACTG1 ACTR3 S1PR4 TC2N RIN3 DHRS3 KRT86 IGFBP7 TYROBP DNM2 KLRG1 NCR1 RNF144A USP28 ZFP36L2 INPP4A ZNRF1 GNG2 RORC MCUB STAT1 AQP3 TGFBR2 VIM TBX21 CNN2 HCST EFHD2 IL9R LIF MYL6 MAPK1 IL23R TNFRSF1A MAP3K8 SLAMF7 ITCH CEP78 IMPA2 EMB HNRNPA0 PLEKHA1 PCLAF APOL4 TUBB4B WHAMM FUCA1 CLDND1 SRGN CDK17 AKAP13 PPP1R14B CD63 BTG1 WIPF1 STING1 PTPN4 CYRIA PTPN7 APMAP FYN S100PBP YBX1 C1orf21 CDT1 SORL1 TIPARP HIC1 KLRF1 PLPP1 YPEL3 CAPG ID2 CHCHD10 CCL3 DGKZ TEX30 TNFRSF4 ARHGEF3 TAGLN2 HELLS PA2G4 EOMES TNIK PDCD4 PLEK GNPTAB CXCR3 CCL5 KLRK1 RRBP1 NME1 MBOAT7 SMAP2 SMC4 GIMAP6 ENO1 EPB41 MPG FES WSB1 IKZF3 IFITM2 MCM6 S100A4 TESC CKS2 CEBPD SMIM24 DENND6B PLEKHO1 LGALS1 ARHGAP25 MCTP2 PTGDR DCTPP1 PLP2 RAN S100A6 STMN1 MICOS10 KIT AKR1C3 KLRB1 ISG20 S1PR1 PPDPF ACTB H2AC13 HSPA8 CBLB PDE4D ATP8A1 CENPU SAMSN1 CALR MPZL2 S1PR5 LEF1 RPS6KA3 RANBP1 GIMAP1 GSN PSME1 PDGFD DCAF11 TIGIT YWHAQ NLRP1 RAB29 MIF DLL1 LYST IFI16 PSME2 PNRC1 SSBP2 JAK1 F2RL3 RIPOR2 CD320 IFITM1 IGF2R GIMAP5 SH3BGRL3 PTMA KRT81 TIMP1 PCNA NQO1 TPI1 ATP10A RBM3 NMUR1 HTATSF1 FNBP1 TLE4 CD160 POLR2L SH3BP1 SEC24C ARHGAP26 C1orf162 GSTP1 HMGN2 ABI1 JUN RORA NUDT14 RFLNB HLA-DMB GK5 CEMIP2 ERMP1 NCF4 TMEM14C FCGR3A MACROH2A1 TNFRSF1B HMGN1 ANAPC11 HNRNPAB PTPRE LDHA SLC1A4 ETFB SEC11A EIF3G MCM2 SH2D2A TUBA1C GLIPR1 AHR CENPK HVCN1 IVNS1ABP TUBA1B CLIC3 SLC25A39 HIPK2 DGKD NPC1 SIPA1 MCM3 STAT4 SPTAN1 LMNB1 AKNA SMIM3 PTPRC XBP1 GPRIN3 YWHAH IL16 FTL MIEN1 IL32 ORMDL3 FYB1 CAMK1 STK17A CLSPN DPEP2 TUBB EZR ITGB7 CKLF VDAC1 GIMAP4 FHL3 MCM5 KLRD1 PCED1B FCMR H2AZ1 INPP4B FAM107B RNF213 ITGA4 TIAM1 CD69 IL12RB2 FTH1 B4GALT1 HSP90AB1 GZMK ADRB2
